Paper: PMC6724428
Gene lists read by software from the paper's tables and supplementary files (Rummagene). Names were converted to human gene symbols, whatever the organism studied; row order is not kept.

Column: SCI2019-3041262.nxml--Gene_name
Caption: (Thermo Fisher Scientific Life Sciences). Primers used in the presented study are listed in **Table 1**  List of SYBR-Green primers used in current studyACTBALPLCOL1A1OsteonectinRUNX2LIFNOTCH3RRADIL6COL4A1ID3TNF
Genes (11): RRAD, ALPL, RUNX2, IL6, COL4A1, NOTCH3, ID3, ACTB, COL1A1, TNF, LIF

Column: 3041262.f1.xlsx-UP_and_Down_-_FC_C24_vs_DMS-Unnamed_5
Caption: Supplementary Table 1: list of differentially expressed genes (2.0 FC, P(corr) < 0.05) in human bone marrow mesenchymal stem cells (hBMSCs) differentiated into osteoblasts (day 10) in the presence of LY411575 compared to DMSO  Click here for additional data file
Genes (2378): ACTN4, SLC6A16, DMAP1, LGMN, PLCD3, GRIK3, ANKRD54, PCDHGA5, CHTF8, HMGA1, ENTREP3, ZNRF2, PPP1R14A, CORT, PSG9, TRMT61A, POLL, METTL27, GET3, PDE7B, DND1, WBP2, SPRY3, UBL7, TCN2, PRL, ALDOA, CTNNA1, INTS4, HMHB1, DHCR24, ZBED1, E2F4, RASSF3, SNX9, B3GNT8, WDR91, TNIP2, MUC2, PHLDB1, SAA2, FAM180A, PPP5C, GBGT1, LUZP1, MAMDC2, CCDC80, TUBG1, PIK3CD, DPEP1, ATRIP, SLC27A4, NHLH2, COL6A2, ATAD3B, ZNF549, CTSA, ELOF1, H2BC12, MNMIP1, CEP250, MAEA, LIMS2, FCGR1A, RFLNA, COMP, NXPE1, SLC26A1, ABCD1, SKIC2, FAXC, PIGS, PPAN-P2RY11, RTL10, GLTP, B4GALT7, PSMA7, ELN, GPR149, KRTAP9-7, FST, CLMN, TRIM50, PIGQ, ZSCAN2, ISYNA1, LTBR, CFLAR, ZNF730, AEN, DPY19L4, SLC7A5, ULK3, F2RL1, PRRC2B, PLEKHG2, NR4A2, RFNG, ID3, KEAP1, RECQL5, MAGED1, FIBP, GAPVD1, KCTD17, TMEM100, BEAN1, SH2D6, TXNL4B, BORCS8, COL5A1, NIT1, HK1, LBX1, SLC30A3, DDX19B, PI4KB, EIF4A1, ULBP2, ZC3H12A, PDIA5, FAM133B, TLN1, PACSIN3, FAM177B, FBXO44, INPP4A, ENTPD6, TNK1, TMPRSS6, IDO1, MICOS13, FBXW9, TOP3B, EYS, TTC38, DCTN3, LPL, IDH3B, SNRNP25, LAMB2, SMIM35, ZNF705G, ARHGAP10, UNC119, MOB2, PARVB, LIMK2, PODN, RHPN2, UPK3B, CHRNA1, SLC39A1, LENG1, REEP4, MAGED4B, SLC6A6, TRNAU1AP, NARF, ZNF750, ASPN, KRT17, PHF23, ENSA, NDUFS7, PI4K2A, SLC44A2, HDLBP, ITGA4, PTGIS, TMEM235, PER2, ANGPTL1, SGSM2, DDR1, ACOT8, NUCB1, RPS3, ACP7, VIT, PCDH10, MARCKSL1, AIP, FAM78B, SCGB1A1, GXYLT1, HEMK1, NOMO1, ZXDA, SMARCB1, CIDEC, PRKACA, PSG5, PGGHG, FLOT1, PITRM1, SLC9A5, USP22, ZNF616, ALKBH3, CERK, DPP3, HSD17B14, ENTPD7, DKK3, PIP5K1C, PFKFB4, LIF, TRAPPC6A, AQP11, SPTBN5, ZBTB48, CIMAP2, KCNMA1, TMEM179B, TSACC, MYH11, KLRG2, SULT1A4, PCNX4, EVC, THOC5, PCK2, ZFTRAF1, GBA2, CHST14, TRPM4, TRARG1, MED8, MINK1, NECTIN2, ME3, B3GNT9, SNAP47, HMGA2, JAM3, POLE, SPRY1, FUS, RGS9, EVA1A, MEFV, ELOVL1, HDHD3, EPHB6, GSG1, SLC25A39, SLC35E2B, GPR153, CCDC171, ACTN3, APBA1, TMEM54, RAB11B, TRPC4AP, CRB2, RNF220, NISCH, SPNS2, MCRS1, SENP3, PGAM5, NUP188, TSPAN9, AMPD2, CTDP1, MBD1, TMEM35A, DDX41, RCAN2, TES, SLC9D1, IL32, ICAM2, RPL18A, FLAD1, MTG2, PPIE, LRRTM2, DAP, GSTT1, ELMO2, CHPF2, SMIM5, FTL, ADAMTS19, JOSD2, ACTR1B, ARSL, MRM2, SERINC5, SRPX, TNFRSF1B, OR5J2, ABCB1, GABRB1, LRP4, PLP2, RTL8A, ADCK1, ABHD11, MXRA8, SPINK1, LRRN4CL, BEST2, PISD, MPG, PRRT4, BDNF, PHYHIP, PLXNA4, TMEM150A, DIP2C, ABHD14B, FAM241B, ZNF827, IFT122, C11orf96, IDH2, SMG6, DPYSL5, CELSR1, BRMS1, INSIG1, FBXW4, MED11, CHST10, ZNF805, TFAP2A, MEMO1, PTP4A3, HM13, RBBP8NL, ATP7A, ACSM2A, H6PD, STXBP6, LMO7, PPP1R18, TXNRD3, MYOG, ZUP1, NOX4, ANO2, CHMP7, LZTR1, RASGEF1A, SLC38A5, UCP3, NREP, APH1A, CCL3, FBXO43, OR51E2, PUS1, VMA22, DCAF5, PTPRE, AIM2, RASSF2, H2AC25, NMRAL1, ELMOD3, PXDC1, NTHL1, KLHL26, VPREB3, ENTPD2, TAB1, NQO2, CYB561A3, G6PC3, GORASP1, CHAF1A, COASY, SLC2A11, VAC14, PIP4P1, CDCA4, PAMR1, DHX30, ABCF2, HMX2, TRMO, ECH1, ATG16L1, STEAP4, SEC23B, MTFP1, ZNF560, CLPTM1L, SLC2A6, HMG20B, LMX1B, PMM1, APBB1, SLC1A5, IL2RG, ALOX15B, VEPH1, MXD4, GNB3, UROS, NAXD, PLPPR2, TICRR, GAK, AHDC1, SPAG16, FAM193B, TSPY10, AMFR, UVSSA, RAD9A, CHI3L1, APEH, UCK1, MGAT4A, KIFC3, SLC47A1, U2AF1L4, ISOC2, NUP214, AMN, SRMS, NLE1, CPNE5, ZNF691, DEFB118, OLFML3, RAI2, BBOX1, CC2D1B, GALNT2, SLC26A6, PRKAR1B, VPS11, SELENOW, ZNF513, ANGPT4, PSMD3, C19orf81, MRGPRE, AFDN, BCAS4, SLC25A11, MEPCE, ISY1-RAB43, FAM47C, GPD1, TSPAN10, ZBTB32, NDUFA13, TPRG1L, LCE2A, GOLGA6L9, CTIF, GLUL, ACP5, CKB, PIH1D2, TUBGCP6, PCDHA13, GLIS3, IL17B, LTK, RNF223, CCDC149, SNRPN, NKX2-5, SDC3, CFAP410, SLC5A6, OLFM1, JPH2, PRDX2, A2M, COMT, KIF22, ACSM5, CDK5, REG1A, IQCF1, NAGK, GCAT, ACTG2, RARRES2, WDR6, OR2H1, IDS, WDR20, RGS18, QTGAL, SIDT2, CAP1, SIRT2, TGFBRAP1, PREB, KIF7, CYP7B1, ZNF257, TMEM62, MPRIP, HCFC1R1, EDC3, PIGU, ATP6V0E2, DECR2, RUFY1, RNASET2, PSMC4, PSTPIP1, CIZ1, DENND2B, CHKB, DGKZ, FRAT1, MRPL38, COL5A3, LRR1, TGM2, XPC, RNF167, DNAJB2, TUBA3C, GNAO1, UQCC1, RAD52, CRK, C6orf132, DIS3L2, NAV2, PITPNM1, ERICH2, SRRM3, POLR3D, PTPRK, ADAM11, TPD52L2, MYL9, EIF3G, ACR, CDH10, FOXQ1, IFI35, POLA2, CHCHD5, MICALL1, AMDHD2, COLEC12, DDA1, FOSL1, UCKL1, KLC1, TMT1A, CD3D, ENHO, HYI, CSRP1, POLR2J3, ITGA6, NFKBIL1, SERPINB13, ANKRD30BL, SRRT, BAD, SUPT3H, NINJ2, C5AR2, MEGF11, CLEC5A, LAPTM4B, CINP, KRT7, IFI27L2, HDAC7, CXCL3, YPEL4, CLCF1, TMEM97, MUC1, MAD2L2, TAGLN, RGL2, RCC1L, FBRSL1, MYB, PCCB, ANKRD66, GUK1, ACTR3C, MRPL54, C12orf60, ARHGEF11, HSPG2, CLGN, LMAN2, KIAA0319L, DCTD, HIC1, IGF2R, EMD, TRAF3IP2, ESYT1, MAN2C1, DCAKD, ITGA3, DMKN, HROB, CLIP2, NRDE2, CAD, RHBDL1, TINAGL1, BCKDK, RENBP, HOATZ, VSIR, CPLX2, ENO2, FGD5, TOMM20L, PBX1, ATXN7L3, TOR1B, SDHA, PKM, PIK3CB, TMEM79, TMEM44, EPHA2, CHMP3, GALK1, RAD51B, CCDC40, STUB1, KLHL36, CUEDC1, CLSTN3, TMEM165, PSCA, CPXCR1, MECR, ABCA3, CREB3L3, REEP2, SIRT6, NR1D1, PSG3, GPR88, SNTA1, COQ9, ARL6IP4, MTX1, CFL1, BNIP1, EDN1, CCDC167, ELAC2, ZDHHC8, SHISA7, HES6, UPF3A, DNAAF5, LOC101927345, PPP1CA, VPS39, OXCT2, POU2AF2, SHC1, DNASE1, ST8SIA4, RUVBL2, ZNF610, SESN2, ALDH1L1, LSM2, PDZD2, CIRBP, CSF2RB, GALT, JMJD8, CYP2D6, LMBR1L, GAMT, POLR3H, MAGEC1, CARS1, FBXO6, AP1M1, MVB12A, NTMT1, LCAT, GRIN3A, SECISBP2, ANGPTL5, TNFAIP3, DCTN1, CIMAP1C, LILRB4, KAT5, AXIN2, IFFO1, LY6K, HOXA9, CCDC124, PLAAT4, MOCS3, ENO1, LY6G5B, TPD52L1, C22orf42, EMP3, NCKAP5L, MOB3B, EEF2, S100A16, TUBGCP2, RBM38, TRABD2B, MLXIP, TM2D3, WNK4, MRPS7, WNT3A, COPS7A, SPAG7, ACAN, DTNBP1, CCDC74A, URGCP, RPUSD3, CNOT4, RNF32, PNLIPRP3, TMED9, PRSS36, PARD3, SLC4A2, SCG5, TBL1X, ELK1, NLRP1, PSMB9, GOLGA6L4, GFUS, TFG, CYS1, SPATA33, PIMREG, TBC1D1, TNFAIP6, COX11, MYC, PRICKLE4, SMARCD2, SPOCK2, KRTAP5-4, POU6F2, DLK1, POMGNT2, PGS1, ZNF581, CD48, RPL18, HSD17B6, PRY2, DENND2A, ELFN1, CD2BP2, MTCH1, GPX3, SFTPB, TPK1, DNPEP, ADH1B, SH2B1, TMEM63A, PHB1, H2AC6, CFAP251, COL4A3, UBA1, UNC45A, WHR1, TRIM6, CPSF1, SCAF1, CAMTA2, C11orf21, ZDHHC7, MPPE1, BSG, SALL4, RDM1, KLHL6, SH3GLB2, MAFK, NFIX, CXCR2, KIAA0930, NRBP1, SLC6A9, SYDE1, PVR, TCEA2, SNRPB, NXPH3, AGBL5, ILK, ARFRP1, CALY, NF2, SAMHD1, MAML1, MAP2K5, GGT1, VAMP5, CYSRT1, ACTN1, SLITRK1, RAB6B, C5orf46, ANPEP, FAAP100, SLC37A2, BOK, WDR13, CALHM1, SPATA31C2, MYLK, MATN2, GALNT8, NAALADL2, RNPS1, NABP2, GUCD1, TRIM28, MAGED2, WASF2, NFKB2, RANBP3L, ZNF106, FGFR2, SLC6A13, TLE6, CPAMD8, F3, CELA3A, POLD2, KIAA1614, SLC25A42, PGD, FUBP3, LAMTOR1, ENTR1, CAPN1, SRSF9, VPS16, NFYC, SRF, PER1, PNMA1, TUT1, MAPK8IP2, INHBB, ALG12, CACNB2, MICAL1, SHMT1, COQ6, KITLG, FIS1, AURKB, IL11, BGLAP, HLA-A, EIF4G1, POLR1E, WASHC1, CISH, EXD3, PDLIM1, FCHSD1, MS4A12, GSTM2, PANK4, APLN, SDHAF2, MCM7, PENK, PLVAP, GPR137, FRMPD4, PHOSPHO2, RPL29, POTEF, CES1, FOXK1, TAS1R3, PANX3, COQ4, ADHFE1, DNAH1, VPS52, PARP4, UBXN11, FAM131A, C15orf62, UBE3B, FCGR2C, COL14A1, LHFPL3, GGA1, ITGA7, ACKR1, KLHDC8B, FADS3, APOD, CCND3, EFR3B, PPFIA1, TEKT4, ADGRG2, R3HCC1, FAM32A, CELF2, RBPMS, TUSC1, OR4K14, TLE2, CHRNA4, TRAP1, SDCBP2, IER3, INTS5, DCPH1, PHKG2, CD300A, VPS9D1, ILF3, TMEM74, BRD4, KDM4B, EML2, GAS2L2, SEMA6B, PTGES, TSPOAP1, GSTK1, GTF3C5, CLDN11, MICAL2, SHISA5, IFT27, MED27, CSRNP3, DHRS13, FOXA3, EVC2, EXOC2, SPATA9, TM4SF1, RIOX2, PEBP1, COPE, ABCA2, PES1, ATG9A, PSG1, CTSC, FPGS, PTPN22, NIPAL3, ITPKB, DNASE2, KLHDC3, E4F1, MOV10, CPNE1, RABGEF1, TENM2, BBLN, SERPINE1, PEX10, AGTRAP, OSM, PLEKHM2, FHAD1, MUSK, ACSM6, PRDM1, TMPRSS7, SPRED2, SUN2, RMDN3, ZC3H12B, TRAPPC12, PRELID1, MYBPC1, MYRF, UPP1, FAM168B, ZNF296, NOP14, SF3B4, AP3D1, FAM50A, CAPZB, TRMT9B, ZNF578, PLAUR, PLEKHJ1, PROM2, SRGAP3, SERPING1, PSG2, LRG1, BCL2L15, POSTN, EHMT2, LRP10, CHMP1A, SMG9, TTYH3, RETSAT, CATSPERG, MRFAP1, DYNLT3, TTF1, SEC13, DENND1A, GAL3ST4, FAM90A7, DLX2, IPO13, PCSK7, ACOT7, ABCC10, DBNL, CTBP1, UGT2B10, PLAGL1, GDPD5, SPTLC2, RAVER1, ALDH3B1, LPCAT1, STEAP3, TOX3, ITM2C, RAB34, TAS2R60, DNAL4, RPS6KA1, ATRNL1, C6, SVEP1, RBFOX3, LYPD8, FARSA, RIPOR2, QTRT1, PLEKHB2, PTBP1, S1PR1, DEFB124, PAF1, PLXDC1, DNAJC17, STON1-GTF2A1L, AGRN, NOTCH3, OTUB1, SUPT5H, FKBP8, NUMA1, E2F3, LRRFIP1, CA12, USP5, MAN1B1, TEX264, ESR1, CHRNA10, USP11, RRP12, PLOD1, DIP2A, LOXL3, TAFA4, NOP9, AADACL4, GEM, OBSL1, PIEZO1, AIFM2, ZNF658, MED24, WDR1, TNFSF10, LAMA4, FAH, CLPS, FAM53B, DEAF1, CLUH, CNPPD1, RPN1, FBH1, CCDC172, ECM1, CCNQ, MUC4, CSF1, MAFA, BSCL2, OSCAR, HAUS8, ANKRD42, DUX4, FXR2, PHC2, CCL15, TXNIP, FAM120B, ZNF408, IL21R, GZF1, KIAA1671, ISLR2, DAB2IP, ZNF76, ELOVL3, EDARADD, WDR4, FHL2, SPRN, PCSK1N, AMY1C, SSH2, HBQ1, ABHD2, LGALS9, CRYGS, TNRC18, ENPP2, MED12, ANXA11, GSTM1, ARSD, PBXIP1, CENPW, RTBDN, MOSPD3, ABL2, AKR7A3, HIP1R, TIMP1, AXIN1, CYC1, STK24, LDLRAP1, CLK2, FAIM2, EVI2B, KRTAP1-5, CXXC1, PRIMA1, PAG1, CLCN2, ENPP7, OGFOD2, SLC4A3, PARL, PEX5, UBE2L6, DNM1, MGAT1, RAB4B, CIB1, IP6K2, ZNF646, SSH3, WDR73, PBOV1, ARL16, OR1S1, COL10A1, STOML2, TBATA, DCST2, COG4, CHAT, HAUS7, APOL4, STK25, CAMK1, CCDC22, NLRC5, IGSF6, DPP9, LHX3, GMEB2, LTAP1, FEN1, NBPF15, JMJD6, NCDN, WRAP53, GALNT11, TRO, PRB4, ZNF669, RTKN, SHTN1, MAGEA4, SMIM24, SYT3, RHBDF1, VPS51, NFKBIB, AK1, EGR3, DPM2, SLPI, NAA25, C16orf78, POLR2J, FLRT3, KALRN, JMJD7, MAP2K3, CPNE2, PXN, PRPF38B, MGAT5, IL37, CC2D1A, RAC2, RHOC, RELA, PLPPR4, HPS4, PLEKHO1, MYL2, RNF207, LYPLA2, TMED3, MCOLN1, ZNF687, FILIP1L, SECTM1, CCDC69, PSMD14, OGFOD3, INHBA, ZMAT5, CHCHD6, SACK1A, SLCO3A1, POR, MFGE8, C1QTNF5, ERCC3, TBCD, BRD9, CABIN1, ZNF329, PRRC2A, DGCR6L, KCNH2, DOCK9, SEC61A1, BMP10, ADISSP, EI24, ALDH4A1, DIABLO, TMEM191B, P2RX3, LONP1, ADM2, FAM234B, ADPRS, P2RX7, BAG6, SHC4, SLC12A4, ALS2, TTC4, NADSYN1, OTUD5, QSOX1, MOAP1, HIRIP3, PCGF3, HGF, AARS1, TNFSF13, ZNF747, HIPK1, SMG5, LOC728743, WWP2, CLDN19, FGGY, UBAP2, C20orf144, CAPNS1, ZNF711, VCF2, MICAL3, MAP3K8, MOCS1, TMEM250, FXYD5, NT5DC3, ZBED2, RRAD, ADAM20, NDUFS2, ARF1, CCL26, ZNF343, LRP1, CEP104, SPG7, CEP85, PMF1, RAB5C, PRODH, NSUN4, YIF1B, NAAA, PSD, CLU, SAPCD2, ZBTB17, TMEM95, YARS1, ENTPD4, ACAD10, GAPDH, GPR150, HERC2, DCDC1, SSTR3, PCBP2, UBE2Z, IL11RA, IRAK1, ARRDC2, PPM1G, ZNF521, RAPGEF1, TMEM222, HPS1, ZFAND3, ZNF335, PEMT, TCOF1, KRTAP1-1, DHX38, AAMP, SLC17A3, TUFM, COL9A2, ERICH4, LASP1NB, TFPT, ZSCAN32, NAA10, RETREG2, SERINC2, NDUFA10, GPR108, VSX1, KMT2B, NAALADL1, KBTBD13, AKT1S1, SLC14A2, C1QTNF1, PMM2, NRF1, TAX1BP3, CSK, PRKD2, MAGEA2B, CFAP74, CFD, BCAP31, HRH2, HLA-DMA, SLC6A8, IGF1, TP53I11, MIGA2, OR1K1, SLC35A4, EHD3, SLC25A6, PRMT1, LGALS7, CENPM, TRIB2, KDM6B, RPL28, THADA, ACTR1A, LSM10, RPL13A, EGLN2, CIMIP6, TTLL11, POMK, EBLN2, SHROOM3, CSAD, TM4SF4, TMEM41A, RABGGTA, CAMSAP1, ARL2, PYCR1, IL38, PDXP, AKT2, FAM20A, AOPEP, SOX13, KCTD15, ITIH3, PKD1, JADE2, BOC, IGLL1, LRRC26, NLGN3, SYNGR3, PTPRQ, BAG3, PCED1A, LGSN, ZKSCAN3, NUDCD3, LAMC3, UBL4A, MAP2K6, SORBS2, DHPS, RASA4B, HIF3A, TCAF1, MNDA, TECR, USP20, FAM193A, GPX4, ASB6, GASK1A, ARHGEF2, TRIM27, PROP1, CCL21, ARF3, PCDH18, MIA3, ASL, HCN2, GLI4, ARPC4-TTLL3, SEMA4B, KXD1, MRPL43, PARP12, KRT18, APOBEC3C, ERI3, ZNF607, EXOC3L1, CMTM7, TRIP10, WDR46, PAFAH1B2, NOSIP, HPR, VKORC1, GIT1, LRRC28, PRB1, GNL1, HMGCL, IPO11, NUAK1, TMEM208, PDLIM7, PIN1, SLC9A1, TPSG1, MRPS18B, TNFRSF4, SLC25A19, BACC1, DCAF4, RGS12, SYTL4, APOBEC3F, ZC3H18, THOC3, MTRR, ZNF555, KRTAP4-12, ZNF74, GPATCH3, TRIM63, BUD31, BCR, PPME1, KCNN2, KAZN, GNAZ, LY9, ETV7, ACAD8, ADGRD1, COLGALT1, DDX49, NEBL, FUCA2, CTNNBL1, UBAC2, PQBP1, RFC2, SIK1, MAPK3, POLRMT, DTNB, NBAS, THAP8, SEC14L2, LYRM4, ST3GAL1, EVX1, MANBAL, RBM33, CXCL8, COL1A1, NKIRAS2, DOT1L, RXRB, CERCAM, DGAT1, EYA1, SCN2A, SGTA, FASTKD4, GTPBP2, TMEM9, PCOLCE, IL10RB, PCBP4, LGALS3BP, KRT13, CYP4B1, EPHX1, PRR36, NHSL2, NCKIPSD, TSPAN33, H1-5, ZDHHC12, CDK5R2, NCAM2, GALE, ABCB9, ITGA5, ST6GALNAC6, TMED1, IL1RAP, CFAP221, CYB5R3, CDK11A, BCL2L1, OR5C1, KRTAP4-1, DHDDS, ZNF618, SGSH, P4HTM, LCE1D, SPHK2, ACTA1, FAAP20, PEX6, SUN1, SLC18A3, ADAMTS14, HLA-DOA, SPRR2D, ABCB10, AUP1, RNF123, ABCA13, CLTCL1, CHIC1, C2CD3, MFAP2, PAX9, HDAC11, CDCP1, H2AC19, ZNF746, TMEM134, CTSD, ST6GALNAC4, GRINA, DYSF, AGAP5, SLC3A1, CD276, WDR74, PVRIG, MIF4GD, CIAO3, GRB2, PRRG2, NDEL1, STAT3, CHID1, TMEM238, WBP1, PATZ1, DAG1, BMF, PLIN2, CDKN2B, MAP4, ACBD4, DPP7, AP4M1, GMPR, GTF2IRD1, ZNF213, PDCD1LG2, HLA-DPA1, NAP1L4, SZT2, CCNL2, FABP12, RHOA, ADPGK, BMP1, ANKRD13C, XRN2, SAMD1, SLC29A3, RHOG, HEY1, NOP2, MYRIP, CELA2A, UBE2I, C11orf87, ZDHHC18, TWF2, SLC35B2, SPSB1, ANAPC15, ROR2, THOC6, RRP7A, PSMD13, PPIB, THRA, PTK7, BRPF1, ABL1, GMPPA, MORN1, GMPPB, PYCR3, UTY, PDCD11, RNF25, TPP1, AP2A2, IL7R, DDIT4L, TTI1, CAMKK2, FRMPD3, LRPAP1, PSG6, CNPY3, IGFBP4, CAPG, PARD6A, TEF, SLC43A3, MYMK, GAST, NR4A3, CD320, IPO4, ONECUT3, MYH6, DOK2, PARP3, RALYL, IQCH, LPAR2, CABP4, PRR22, CCL20, ENDOV, KRTAP10-1, FARP1, ZCCHC24, TNN, TMEM88, BLID, FBLIM1, SUSD2, DTX3, KATNIP, RAB1B, FMNL1, TBC1D3L, CHAC1, PCP4, MSI1, HADHA, MPP4, HCFC1, METTL9, UAP1L1, FGFRL1, PTGFR, PSG8, PIK3IP1, PSAP, ANAPC1, PPP1R1C, ATG4D, CDRT15L2, GK, PGAP6, PSMF1, MLF2, ANAPC2, CYTH2, MLPH, SHOX2, TSFM, RPLP0, SCN5A, CNN1, USP40, OGG1, GPR32, SERINC3, FAM222B, CENPB, FARP2, PSMC2, PGPEP1, SNX22, RBM19, CRISPLD2, ATP1A4, TUBB, PRMT2, COQ8B, MAPT, MAPKAP1, LRP5, FAM107A, UGT2B11, BCAR1, KCNG4, PLP1, TCTN2, ST3GAL4, DENND6B, PKN1, GSTZ1, ATG101, NID2, IRF3, DUS1L, PRMT5, TAGLN2, PLEC, ANKZF1, PMPCA, ARPC1B, TXN2, STIP1, NUP93, BGN, SPAG4, ITGB5, ZNF778, R3HDM4, MRPL37, IDH3G, SQSTM1, MAP4K2, CD44, MPDU1, EXOSC5, CHMP6, PALLD, BAP1, ABTB1, CD160, ACP4, EML1, EDC4, TUG1, IL36B, METTL23, ABHD16A, TCFL5, RGL3, TRAF4, RASSF4, ARID5A, PRPF6, SNX33, TMCO4, CCND1, SGCA, RASD1, SEMA3F, RHBDD2, TXNDC11, FBXW2, CROCC, RAB7B, HES4, MAPRE3, TUBA4A, SPRY4, COMMD4, EIF2B4, FAM86B2, SDC4, BTBD19, PHB2, ABTB3, POTEI, TRIM39, MMP15, SUV39H1, ZFP82, IST1, IVD, ACCS, MON1B, GRK6, CLEC3B, PTGES3L-AARSD1, DCLK1, MAGI1, TBC1D22A, YIF1A, GPER1, PVALB, MAP3K6, APMAP, IFIT1, MAP7, NPB, PIWIL2, CBX7, TMEM158, GSTM5, PLK1, SUGP1, PTOV1, ADCY6, CDKN1A, VAT1, EFCAB12, GPC1, CLN6, ARAF, PDE11A, DACT1, KRTAP3-1, SMTN, VEZF1, TINAG, GOLM2, FHL3, SCAMP2, BOP1, PTPRC, RIC8A, PTAFR, ALDOC, VSTM2A, RAI1, RAD51D, VXN, NPY2R, COMMD7, NAA11, TMEM8B, ARRB1, ARHGEF18, ASB18, DENND1C, FBLN7, ASCC2, CTBP2, SNUPN, FGF7, TNF, TUBB4B, PYCR2, NME4, MTHFR, CPEB1, FAM156B, HTR6, GLYR1, PCDHGA12, GNA12, PSMC3, AMT, LRRC41, GEMIN8, TSC2, PPAN, EWSR1, ZNF732, SHH, SYN2, AGPAT4, GALNS, KERA, CXCL1, PGAM1, GCM2, CLCN4, KIT, SCMH1, CLCN6, KAZALD1, C6orf89, CDC42EP5, ARHGAP33, PHC1, RAB11FIP1, RTN4RL1, SELENOO, VAMP2, PRKCSH, CEP295NL, WDR27, CDK20, ZFAND2B, TMEM278, LRRC8B, SLC4A1, CHERP, HLA-B, SPOUT1, ALG1, NT5DC2, CYBC1, IFNE, SLC3A2, DPP4, MCM5, GTSE1, ARAP1, PPP4C, RYR1, AHCY, PLCG1, HSFY2, ABCA8, ALPL, SPHKAP, CDK10, CSRNP1, BCAS3, MTMR2, NAGA, PLTP, MSC, SIRT7, MAN2B2, MED10, TIMM23, MAP1LC3A, CDC20, ING1, NOP56, OPRL1, ITPK1, KBTBD11, TP53, REPS2, HP, GRHPR, NELFCD, BCL9L, HLA-F, EEF2KMT, CSNK1G2, GATD1, SNX8, VWA3A, MFAP4, CUL7, EN2, ADRM1, GALR3, BRD3, MRPL28, PLXNB2, IGSF8, B9D1, ROGDI, IGLON5, MYCBPAP, ANXA6, ARL4C, OPRD1, ADAMTS6, PCDHB4, MORN4, CRIP2, CD248, ACSF3, RASGRP4, SLC1A3, ZMAT3, RNF185, PSMG3, RANGRF, CYP2A13, ITSN2, TMEM198, INTS11, ZNF875, KPTN, EMCN, DUSP26, GCHFR, CMTM2, EPHA4, DHRS4, PRPF31, FLII, ARHGEF25, RBCK1, AFG3L2, MGMT, ARPC4, CDC25B, ATG13, POTEM, SRP68, PNPLA6, CCDC148, PEBP4, TRAPPC1, UBE2J2, TMOD4, KLK9, HS1BP3, SPRYD3, TMEM94, MROH7, STK35, CANT1, TRMT2A, VRK3, YKT6, ACAD9, SHD, NAA60, ZBTB46, KIF1B, SRCAP, PHPT1, PPP2R1A, PEF1, BCKDHB, ARHGEF1, FTMT, TAPBP, RCN3, NRSN2, WDR83, PHGDH, B4GALT3, MADD, DDB2, AP1G2, RIPK3, PRMT7, PSAT1, TICAM1, CHCT1, EEFSEC, ANXA8L1, ZNF534, NR1H2, CDK5RAP2, PCYT2, PAOX, CTNNBIP1, SPTLC3, KIF3C, HYCC1, SUSD3, PDE6D, ARHGAP30, GLYAT, ABCB8, WBP1L, FAT3, TMEM140, FOXRED1, CDC37, PACSIN2, PILRA, PLCXD1, XPO6, ATG9B, DQX1, RNF40, FOXP3, GPR161, SCARA5, SHISAL1, SYNGR1, RPS6KA2, UGT2B15, HSPB8, WDR76, AEBP1, AKR1B15, MTERF2, PILRB, PPM1F, MAF, TMUB2, ID2, IRF1, VNN2, ADD1, INSC, ARID1A, CHD4, COL4A1, ATP1A3, ATP13A1, C2CD2, RTN4RL2, TMEM200C, TBC1D28, PPP2R5B, RPS21, CEP164, FLNC, AGXT, C16orf82, CASS4, TOLLIP, TMEM115, NUP62, COPS7B, PKDCC, ID4, NSFL1C, ISM1, FHIP2B, PDXK, PLB1, TMEM71, PPP1R16B, CLN3, WNT5B, OR52N5, PTPRU, KRT14, TSPAN17, SMUG1, RALGPS2, CHST3, PKIG, ILKAP, CLBA1, KIAA1328, RPL17, PIP, LRSAM1, PSD4, CPZ, FLOT2, KLC4, PAFAH1B3, SYNGR2, ARHGDIA, PLXNB1, NUDC, SMPD1, IL6, B4GALNT3, TMEM255B, SMPD2, THRB, DDX11, GOLGA2, TUBA1C, P4HB, WRAP73, DCLK2, NXF1, MRPS18A, RBM23, PER3, RPS9, MAST4, HOOK2, PI4KA, SLTM, MRLN, CCNB3, THBS2, AP5B1, FBLN1, SGSM3, HDAC10, FBXW12, AACS, MMP14, PLA2G6, AHSA1, KHDC1, BMP4, SH3RF3, MAST2, SLC28A3, KCNAB1, BSDC1, DCAF15, RBAK, TOX, KATNB1, DEPDC5, COL4A4, FOXS1, ADCK5, IL20RB, UBA7, ACP2, AKR1B10, BET1L, JAK3, PAQR4, MORC2, ASIC4, MVB12B, LPCAT4, ADAMTS7, CTDSP1, CXCL2, KLHL22, ANO7, GGT7, MAPKAPK2, RNF113B, PTPN18, PIK3C2B, TMEM33, IGF2, STPG1, STX10, F7, SCRN2, DOCK6, ZNF511, MEX3B, COG7, ITGB4, NFRKB, NDE1, TUBG2, KCNK6, OR52M1, APBB3, NAPA, GPAT2, AKR1A1, OAS2, MRTFA, ASS1, GPHA2, INPP1, ATP6V1G3, TTLL1, LY6G6D, ERGIC3, PTX3, ARMC6, RGS14, BTNL9, CYP17A1, BMP3, SLC35A2, TUBB8, MDFI, SCAMP4, DAGLB, CD81, FHOD1, VAV2, MUC5AC, BCOR, FAM3A, PTPA, DEDD2, MSH5, HOXD9, CAMK2G, ERCC2, CAV3, CCM2L, TRIM46, OXA1L, WDR25, PHETA2, EXOC7, TNS2, SLC25A21, NUTM2D, HEXA, SYNPO, KLHL13, PAX4, SELENOP, TMEM145, DNAJC22, HSH2D, ACP6, TUBA1A, SV2A, SURF4, ZYX, TRPM2, RRBP1, TAT, SP6, TCF25, EPN2, TH, CSNK1D, MAST3, CHST6, ZCCHC12, JRK, DPT, LRRC8E, ADAMTS17, ANKS1A, VPS33B, ATPAF2, CDK5RAP3
